Paper: PMC12549992
Gene lists read by software from the paper's tables and supplementary files (Rummagene). Names were converted to human gene symbols, whatever the organism studied; row order is not kept.

Column: 41467_2025_64406_MOESM1_ESM.pdf-3-Name
Genes (9): C6, C3, NDUFA2, C2, CD80, C5, C9, SEMA4D, C7

Column: 41467_2025_64406_MOESM1_ESM.pdf-9-Name
Genes (5): WHR1, BAG6, F3, F2, GPANK1

Column: 41467_2025_64406_MOESM1_ESM.pdf-13-F5
Genes (7): HMX1, ATP5PF, C6orf47, GPANK1, PSMD1, F7, ACKR2

Column: 41467_2025_64406_MOESM1_ESM.pdf-15-F7
Genes (5): PSMD1, HSPB8, GPANK1, H1-0, C6orf47

Column: 41467_2025_64406_MOESM1_ESM.pdf-16-Name
Genes (8): F5, ATP5PF, F9, C6orf47, TWF1, F10, F7, F8
